Gene lists read by software from the paper's tables and supplementary files (Rummagene). Names were converted to human gene symbols, whatever the organism studied; row order is not kept.

Genes (2083): NTRK2, SVIP, OAF, AIF1, ITGB2, BTD, LMAN2, APOM, PXYLP1, KREMEN1, C11orf96, ADCYAP1, SUN2, ACP2, CNPY3, FAM20B, DBH, CSPG5, RNF112, LTBP1, H2AC20, FKRP, CSF1, CTSC, ATP1A3, SRGN, EPHB3, NAP1L1, SEMA3D, SHISA6, PLIN3, ITGBL1, B4GAT1, CRYAB, RXYLT1, SERPINA5, CHST3, FKBP9, FSTL1, NOTCH3, RECK, C16orf89, HAVCR2, CALM3, PRCP, SCG3, RAB10, PITHD1, ASRGL1, LAMB1, SERPINB9, MANF, ENDOD1, ADGRB2, PPP3CA, COL21A1, LEFTY2, USP5, MANBA, NMB, TALDO1, HYAL1, PIK3IP1, KRT77, CPZ, GALNT7, TNC, LOXL1, TMPRSS5, PRDX2, EPDR1, F9, CST1, APOE, MDK, SELENOP, ANGPTL2, UXS1, CNDP1, CFHR2, MYL9, NDRG3, AVP, C4A, AHSG, SCG2, CRELD2, CDC50A, CST3, GXYLT1, TMEM25, CALD1, ZNF511-PRAP1, FSTL3, VEGFC, SLITRK6, FCGBP, MXRA8, CFD, HLA-G, UBL3, CZIB, PET117, FTH1, LAIR2, GAA, SORCS3, PPP1R7, ANGPTL1, PDGFRA, TAGLN2, SUSD2, TIMP4, GALNS, OSTM1, KRT9, SMPDL3B, ADGRG1, LHPP, ACP1, PCDH17, BDNF, SPOCK3, PCDHGC5, PNOC, YWHAZ, TGOLN2, ADAMTS1, ITGAM, SRI, MTSS2, C6, GLCE, ITM2B, GABRA3, IGLON5, ADM, MEGF9, FIS1, SIGLEC14, SERPIND1, SNCG, PDGFD, LY6H, NAGLU, ENPP4, CAMK2A, ANGPTL4, GLA, SLC12A2, PCDHA4, SOD1, GGT7, CD47, PTPRM, SLC6A1, CA10, INHBB, SPESP1, TINAGL1, MAP1B, OMD, TMEM132A, APCS, C3, ESM1, S100A11, RBP1, LRPAP1, MRPL33, SIL1, TMX3, PSMB3, SPOCK2, PLXDC1, NRXN3, FGB, RELT, TMEM132C, AMBP, EPHB4, MPZ, ADGRG6, ASTN1, SCN1B, B3GNT9, PAPPA2, NDRG4, MMRN2, BSG, IMPG2, NDRG2, PROS1, EBI3, PGM1, PSMA6, SNCB, KIAA0319, DDR2, THSD4, NXPH4, TNFRSF19, SFTPD, KIRREL3, SLC12A5, EIF2AK3, GNPTAB, FSCN1, PLD4, AAMDC, GNPTG, TMEM132D, UBE2NL, PCSK2, HSP90AA1, NAXE, GRP, STMN3, PPP5C, CETP, EFNB3, C7, ANGPTL7, CAPN2, DDB1, PAPLN, SLC5A5, CKMT1A, PEBP4, AGA, AK1, RAN, TPM3, PREPL, THBS4, SUMF1, NEDD8-MDP1, FUCA1, PLBD2, CPXM1, LCP1, PDIA3, SAA2-SAA4, C1R, CHSY3, HGFAC, MARCKSL1, EPHB1, COMP, BACE1, CAMK2D, TOM1L2, CD38, L1CAM, ABHD14B, GAP43, RMDN3, CD99, HAPLN1, DCD, SCGB1A1, ARHGAP36, TLN1, CRIM1, DSG1, CHL1, HIBADH, TWSG1, CCER2, KCTD12, ALDOA, APMAP, LOXL3, PRDX6, ESAM, TPM2, PLA2G7, LBP, PKDCC, GALNT1, UGP2, FABP4, CFL1, SDCBP, LAMTOR5, DPYSL2, TFPI, RCN2, DBNL, CACHD1, MGP, TCTN3, SUMF2, BKGD, CALCA, RPN2, THSD7A, PROC, ISLR, LILRA3, CLIC6, ACTN4, SORT1, PCSK5, MARCKS, ST3GAL5, HS3ST1, ACVR1B, ABCA2, PROZ, AFM, FCN3, MMP24, FN1, TGFBR2, ORM1, CSPG4, HPR, DSC3, ATP6AP2, SPARC, VNN1, KCNQ2, UBL7, NLGN2, COL6A1, COL28A1, ENG, ANG, HYI, SBSPON, RPS27A, PGLYRP1, BMPR2, GOLIM4, NXPH3, RNH1, EFNB2, ADAM15, EPHA6, BOLA2, SDF4, C12orf76, SYN1, COL25A1, FAP, VIP, TRIL, ADAMTSL5, SHISA7, CCK, CFH, LRP11, PMCH, ITM2C, STX7, ALB, CD74, MIF, C1GALT1, IL6ST, PRSS3, CD14, UBE2V2, HLA-B, C9, PKD1, SKP1, PSMB5, CLIC1, ZFPL1, LAMC3, COLEC12, GNRH1, KRT81, CDH15, GLB1L, SYT11, GRN, TAFA1, LMTK3, MYH9, LEP, DISP3, SEMA6D, KDR, ACYP1, FOLR2, JAML, IFNAR2, PCDHB5, SERPINA4, MATN2, PTPRK, CRTAP, DSC1, CD84, SOD2, KIAA0319L, C5, NQO2, RAB6B, UBE2I, RNF11, IGFALS, GALC, HBG1, PTK7, KRT1, FGFR1, NLGN3, ACP5, DCBLD2, EPHB6, DENR, SHISA8, S100A6, S100A4, CSF1R, NCR3LG1, MOCS2, DPT, FBN1, FZD2, PTPRN, PEPD, C1QTNF5, EXTL2, LINGO1, LRRC4, HTRA1, ABRACL, FABP1, KRT16, RAC1, LAMB2, DLD, SPINK1, HBB, CLTRN, CD83, NEFM, CNTNAP5, ITGAV, RCN1, NCSTN, EXT1, YWHAG, SIAE, CAT, VIM, PCSK6, SLIT2, IGSF8, NCAM2, FERMT2, PENK, THBS3, FZD1, GRIA2, QPCT, HPRT1, CPD, FUCA2, ANXA2, CTSO, KLK6, SDK1, ABI3BP, PLS3, GDI1, CCDC3, C1orf56, JUP, CRP, GALNT12, ADAMTS2, PDCD6, HSPG2, APOC1, VCAM1, RPLP2, PALM, CDH3, MAN2A2, AHNAK, TMED7-TICAM2, NOTCH1, ALCAM, GRIA4, GSR, WFDC2, SIRPB1, NECTIN1, GALNT15, COCH, IGLL5, PF4V1, CILP, LRP1B, WIF1, MAN1B1, USP14, XPNPEP1, RAB4A, CD163, GABRA1, ARSA, OLFM2, EGFLAM, FAT1, CD320, PSAP, ATF6B, MANEA, RNASE4, LGALS3BP, SYCP2L, SEMA4B, AMPH, PTPRT, KRT10, ABAT, TAFA5, GGCT, LAMC2, CREG1, GPC6, FGFRL1, TPD52L2, SORCS1, S100A13, MIA, LAMP1, NBR1, B4GALNT1, MASP1, C1GALT1C1, IGLL1, FGFBP2, DNAJB1, HSPB1, ASTN2, SPINT2, PSAT1, EEF1G, ATP1B2, UFD1, HCRT, ERP44, KLK7, C1orf21, IGFBP2, HSP90AB1, VSNL1, MILR1, GOLM1, CARTPT, BIN1, SCN4B, LRRN1, TMED4, PRL, GP1BA, IGFBP5, GSTO1, GNS, CLMP, RAB1A, LAMP2, CPVL, RAP2A, DHH, KRT74, IGF2R, LGALS3, MMRN1, FAM3C, POMC, ST8SIA5, GSTM3, LTBP4, MFAP5, KRT6B, ME1, NGFR, ART3, ILDR2, GAPDH, CP, PYCR3, CORO1C, DNAJB11, CST4, ARPC5, CHST12, ADAM23, TM9SF3, TGFBI, RBP3, PEA15, VAPA, ROBO2, MAN1A1, FURIN, RTN4RL2, ATRNL1, BGN, ALDOB, XXYLT1, SRPX, SEZ6, HSPA2, PLXND1, ACTG2, NPTX2, NSF, MST1, MGRN1, CD82, TNN, KLKB1, CYCS, ITIH3, CHRDL2, EFNA5, RTN4RL1, TMED9, F3, DSTN, PSMB1, LPL, PAK1, OSMR, COL6A3, CLSTN3, PCSK1N, ULBP2, ADGRB1, PSMA7, SPINT1, IDS, FGF12, INHBC, ARSB, SLIT1, SECTM1, PRRT2, HLA-DRB1, FMOD, FLNA, VMO1, HEXA, CR1, PPT1, UBE2K, GAS1, UBE2D3, CHGB, CAPZA1, MANSC1, TOR1B, C2, LMLN, SERPINA6, FRZB, IFI30, CBLN2, CLUL1, MFRP, NME1-NME2, EGFR, RGMB, BOC, CNTFR, IGSF21, SIGLEC9, PAFAH1B1, TKFC, TGFB1, SMPD1, BMP6, NECTIN3, BST1, RDX, A1BG, HP, CALCOCO2, SERPINH1, C1RL, METRNL, PRDX3, LDLR, CNTN3, JAG1, SLITRK1, TMEM132B, RHOC, A4GALT, PLEKHB1, EPB41L2, PPBP, EXTL1, COL18A1, DPP10, PCDH12, CD81, PRSS2, MT2A, MPZL1, RNASE1, CSF2RA, SCG5, GFRA2, SQSTM1, PCSK9, LAMC1, HEBP2, CNTN5, FAM3A, GGH, CA14, H4C1, STX1A, GPC5, CRIP2, PDCD6IP, TNFRSF17, ALDH1A1, ACVR2A, STIP1, PDXP, PPIA, YIPF3, TPM4, KLK11, CDHR1, F5, KRT2, AP2B1, CPA1, GABARAPL2, ICAM5, ASL, GFRA3, EPHA7, CFHR4, CCL15, LRFN2, ARMH4, FAM171A1, HINT1, LDHA, TGFBR3, HSPA8, CNPY4, NXPH1, IMPA1, F13A1, EIF4G3, GNG2, CFHR1, BCAN, IL17RD, FBLN2, MYG1, YWHAH, TFRC, TNXB, EMILIN2, RAB2A, GPR37L1, SEMA4C, RBP4, MAN2B2, LRRTM2, PCDHB15, PCDHGB6, PPP3R1, NUCB1, CALR, DPM3, MOXD1, FXYD1, IDH1, C4B, CYRIB, LRP2, EDN3, EFEMP1, MANEAL, DDT, CAST, PTPRJ, ARL8B, SPON1, NRXN2, ENO2, CTBS, EFNB1, ECM1, HSPE1, GYG1, SLC25A6, NCALD, DSC2, TGM2, TGFB2, AMIGO2, GPR37, CHI3L1, CNTN4, MSLN, MAT2A, COL6A2, BTN2A2, PDIA6, TAGLN, SUCO, WDR1, CDC42EP4, SUMO2, GNAS, B3GALT6, MMP17, ARF3, NRXN1, RFNG, SEL1L, NLGN4X, ANXA1, LAIR1, PCDHGA3, NID1, PCDHA9, NUDC, PLG, CLEC3B, NRCAM, CADM2, DDX1, HLA-DRB3, PARK7, CLEC7A, B4GALT1, AGRN, MIA3, CLSTN1, FDPS, HS6ST1, DDAH2, SV2C, C4BPB, ASPN, HHIPL1, RIC3, HLA-A, BPNT2, WBP2, PRRG1, TPP1, DNM1, SFRP2, HPX, CLU, SEZ6L2, ERAP1, ITFG1, SNED1, LILRB4, CD44, BCAM, CRHBP, PTPA, ENSA, H2BC21, UNC5C, OPCML, ELN, ERBB4, LMOD1, LRIG1, TLN2, WFDC1, CACNA2D1, STC1, COL1A1, RCSD1, ITLN1, DRAXIN, CDH9, PRSS23, SERPINB1, LAMA4, ARSG, SEC23IP, CLEC11A, NSG1, CAPZB, GALNT16, PCMT1, DIPK1C, CHST15, PLCB1, PLXNA1, MT1E, CPPED1, ECRG4, CHADL, NOTCH2, NTNG2, ACVR1, FAH, ITIH2, MRC2, KRT17, EGFL8, SEMA5B, PPP1R14A, PTGDS, KRT78, FAM241B, HRG, ADAMTSL2, HDHD2, TMSB4X, CRK, PLAUR, GNAI1, FETUB, ANTXR2, GALNT10, FLRT2, GPR180, ADAM22, LAMA3, LAMP5, VSTM2A, VASN, AARS1, NRP2, TNFRSF1A, NELL1, HS6ST3, OGFRL1, COL5A1, KPRP, SELENBP1, MGAT3, ADAMDEC1, GPNMB, TF, OXR1, TNFSF12, EDA2R, SERPINI1, OLFML1, BAMBI, SCRN1, ADAM11, NOMO2, SMPD3, FBLN1, ASPH, C1QB, IZUMO4, PTMA, PLXNA3, CDH20, PLXNA2, LGMN, PCP4, FLG2, HNRNPK, CTSA, METRN, CD46, APOC4, PEDS1-UBE2V1, EPHA4, LRTM2, IGFBP1, ENTPD4, MAPRE1, ITIH5, CFL2, C1QTNF4, LSR, POSTN, CRYZ, IGSF1, HAPLN2, CTSH, ACAN, CCN5, IGFBP7, EMILIN1, TWF2, FTL, EXTL3, RNASE6, ATRN, SUGT1, TUBB4B, F11, ENPP2, MAPT, CNTNAP4, CD8A, SYT1, RAB4B, PTPRG, PLXNA4, SCARF2, CADM4, ENO1, APOA2, PCDH9, TNFSF12-TNFSF13, F2, SLC9D1, HLA-DRB5, SBSN, OSCAR, FCGR2A, PLEKHB2, KRTDAP, CHST1, SPARCL1, LRIG2, C8B, NEO1, FGFR2, IGFBP3, LYPD1, LAP3, ADPGK, ST8SIA3, CRB2, ST6GAL2, PLXNB1, CDH18, SPON2, ADAM9, PCDHB9, SCUBE3, GRB2, VLDLR, ECM2, AGRP, XYLT1, CPN2, EDIL3, KERA, THBD, DDAH1, DMKN, FZD3, CDH13, RGMA, FIBIN, FNDC1, SYNJ2BP-COX16, OLFML2A, NSFL1C, MAN2A1, PYCARD, SOD3, ITGB4, SHISA4, SEMA4A, QSOX2, GAS6, CALU, NPC2, EFCAB14, KRT5, ASGR2, CNTN2, VSTM2B, PIGR, COLEC10, ISLR2, IST1, PTPRF, DCBLD1, DDR1, IL18, CPLX1, FKBP1A, GPC1, SERPINA3, GFRA1, GPX3, CRABP1, ANXA5, ARHGDIA, ESD, MXRA7, NT5E, PRKAR1A, HEPACAM, PODXL, ADA2, CAP1, ENTPD6, MLEC, NRN1L, CPE, CSTB, GPR158, ABHD14A, TPBG, F13B, ANGPTL3, PLCD1, THBS2, FAT3, CDH23, FGA, CMIP, HEG1, APOB, TPI1, LGI1, ACTR3, PDGFC, COL11A1, DDRGK1, SDC2, ATP1A1, MMP2, HABP2, FGL2, PDGFB, SAA1, CNP, ROBO4, GINM1, DLK2, CELSR2, COTL1, SLPI, DNER, EMC7, IGDCC4, ADAMTSL1, IFNAR1, GLB1, HLA-E, ACHE, ITGA7, PSMD2, FOLH1, PSMA4, CTSZ, PAPPA, CAP2, DYNLRB1, MAN2B1, CADM1, ACTR1A, SDC4, SERINC1, OLFML2B, CAMK2G, SEMA4G, TIMP3, LTA4H, PLPPR4, GASK1A, SHH, PCDHGA10, MBL2, GAL3ST3, ST6GALNAC1, NDST4, GNPDA2, LRRC4C, SLC25A4, PCBP2, SERPING1, CRIPTO3, HHIP, GSTP1, STX12, MFAP4, PSMA1, FXYD6, BMP5, HSPA1B, MVB12B, MDGA2, SERPINA10, DEFA1, LSAMP, IGF1, CTHRC1, HK1, PGAM1, FBLN5, NIF3L1, RAB5B, CORO1B, ATP1B1, TPST2, LDHB, NUTF2, MAMDC2, MAP2K2, PRG4, PPP1R1B, TIE1, AKR1A1, HAGH, CDH5, ADH5, UNC5A, PPP1R14B, PROCR, POFUT2, PODXL2, MYRF, PFN2, GRM4, YWHAQ, ADAMTS3, IGSF11, APOA1, SLC39A12, NME3, MPI, GFAP, CXADR, CSMD2, PXDN, PLXNB2, DIPK2B, CDH10, SLC22A17, VPS26A, GALNT3, ADGRB3, ERAP2, COL14A1, CD200, RGS10, SULF2, TNR, CD5L, CPXM2, UBA1, CST6, CEL, PCDH1, MYH11, LAMA2, PON2, APOC3, ST3GAL6, C1QL1, NPTN, PRSS1, EPHA5, SERPINA1, TXNL1, RNF13, GRIA3, SULF1, CTSD, PPIC, GRID2, COL15A1, ICAM1, PLTP, DTD1, PKM, ACTB, MDH2, RGN, HAPLN4, KITLG, SPOCK1, PPP1CB, SLITRK2, INAFM2, PCDHB14, EEF2, PCDHGC4, LGALS9, SCRG1, OLFML3, SCN2B, TMX1, EXT2, SLC34A3, SLC4A10, MERTK, ZYX, SFRP1, PRRT3, LIPA, CLEC5A, FJX1, AQP4, FOLR1, BLVRA, ST8SIA4, DYNC1I2, B4GALNT4, ANXA6, SYT3, CRYM, SPTBN1, GLTP, MINPP1, AKAP12, MDH1, CEMIP, FAM3B, CANX, ISM1, UBQLN2, TNFRSF21, PPM1L, ABCB6, NCAN, RTN4, RBBP9, VCL, NDRG1, C4BPA, SARAF, OLFM1, HSP90B1, NAXD, SPRING1, TOLLIP, COL4A2, CD99L2, HSPA4, LY96, CNDP2, CALY, CHST7, NPEPPS, S100B, AP1B1, C1QC, KNG1, NPTXR, UBQLN4, TPD52, CD93, MAN1C1, NDNF, TXNDC5, FLRT1, FBLN7, MOG, SERPINE1, GLIPR2, PLXDC2, CA2, NEU1, NUCB2, CD55, MELTF, CD109, VGF, FLRT3, SPP1, TMEM59L, COL5A2, CHST11, LEPR, CD302, PTPRC, TENM2, COA3, NRSN2, RTBDN, CD177, REG1A, SLC1A2, ANTXR1, SORCS2, DPP3, CADM3, ADAMTS4, GSTM2, ROBO1, ASPRV1, SLC8A2, DPEP2, MYOC, NEGR1, CSTA, CPM, CHID1, CTSB, TXNRD1, CNTNAP2, GDF15, GLRX, PON3, CFI, B4GALT3, RAD23B, IFNGR1, TRIM3, ARHGDIB, LAMA1, SEMA6B, PTPRD, IGFBPL1, EEF1A1, CD276, FKBP2, PCDHGB5, KIAA1549L, GDI2, UNC5B, FGFR3, TPPP3, CD59, TAFA2, KRT6A, HSPA5, HLA-C, PRKAR1B, NLGN1, INHBA, CCDC126, CDH19, B3GNT2, ATP2B2, CAPZA2, APOL1, NRN1, PTHLH, MGAT2, CCL18, MT3, FCGRT, APOA4, KRT14, ADGRL3, TKT, TENM4, GMFB, CNR1, ENPP5, AXL, CA1, CLIC4, EIF5A, CHRD, CXCL16, TRH, TXNDC17, TMEM59, FGG, COL1A2, NETO1, SMOC1, P4HB, CAPG, TENM3, LCAT, PZP, MOB1B, CAPN1, CDH8, ICAM2, ADAMTS8, BPNT1, SCPEP1, SEMA3B, GKN1, PRKCG, F12, JAM2, NRP1, TREM2, PLD3, ADIRF, DKK3, SRP68, MET, TPM1, COL16A1, YWHAB, EPHB2, MAN1A2, FAIM2, SDC1, GC, NTS, LRP12, OXT, TRAP1, TAC3, KIT, VWC2, TIMP2, CYTL1, GOLGA3, IDUA, TXN2, PTPRR, SEMA4D, PRDX1, SCUBE2, TNFRSF12A, FAM20A, JAM3, PCDHGA4, DSP, RNASET2, CD209, AIF1L, YME1L1, ASAH2, ADAMTSL4, RNASE2, FABP7, SLC38A10, CACNA2D3, PTPRN2, STAB1, CTSL, TSKU, FKBP4, TAC1, MMP15, LUM, GPX1, LRP4, ST8SIA1, CHST8, PCDHAC2, PTN, ORM2, POMGNT1, SH3BGRL, AQP1, STC2, TTR, GALNT6, CHST6, PCDH19, MGAT4A, EFHD2, B4GALT5, ARHGEF18, TIMP1, PPIB, PCDH8, GOLM2, NCAM1, B3GALNT1, EFNA1, SELL, CHI3L2, SORL1, CTSS, PDIA4, NPDC1, S100A9, DCN, VSIG4, UNC5D, DLG4, IL1RAP, PPP2R1A, GALNT18, SNCA, APOF, SHISA5, PCDH7, GNAI2, ASAH1, PI16, ENPP6, TNFRSF1B, GOT1, GLDN, PCDHGA5, TENM1, NPPC, LXN, MYL6, EDNRB, VAT1, SH3BGRL3, VWF, QDPR, VWA1, PGLS, APP, GDA, LAMA5, PDGFRL, FABP3, EMILIN3, ACTR1B, GASK1B, TXN, C8A, LUZP2, ADAMTSL3, SHBG, CDH1, MSN, PLA2G15, TBCA, HBA1, B3GNT8, CDC42, CRTAC1, NEFL, CNTN6, WNT6, SVEP1, GORASP2, FREM1, TNFRSF8, RIDA, PGAM2, CD300A, CPB1, HLA-DQA1, TNFRSF11B, VAT1L, NTNG1, PAMR1, MFGE8, CDH7, MRC1, VAMP2, SEMA3F, LAYN, NUDT5, NHERF1, CAND1, PITPNA, LGALS1, ADH1B, C1QA, CGREF1, NPC1, YKT6, ADGRL2, MGAT1, DNASE1, PREP, VWA7, DPP6, STMN1, EZR, GPI, UFM1, SLC39A10, S1PR1, LILRA2, ADAMTS13, DEFA3, TMEM132E, ROR1, OPTN, FRRS1L, GPC4, SEMA3C, HMCN1, PSMA5, DSG2, CORO1A, BASP1, ATP6AP1, LEAP2, SELENOF, SLITRK5, CUTA, SMPDL3A, ADAM10, OSTF1, SUN3, CBLN1, CLSTN2, C11orf87, CHPF, RAB14, RAP1B, RELN, ITGB1, GALNT13, BMP1, OS9, CHST14, AMY2B, PDLIM3, PRKCSH, LDLRAD3, CFP, PGRMC1, GSS, PODN, CAMK2B, PLOD3, AZGP1, DAG1, CCL14, CPLX2, PCSK1, MDGA1, MMP14, LILRA1, CD33, NID2, CACNA2D2, SGSH, CD9, PILRA, CEND1, MUSTN1, H1-3, GALNT5, PVALB, AP2A1, ANPEP, RNF167, CDH4, NEFH, HYOU1, SEZ6L, CPN1, MEGF10, SF3A1, LASP1, NDST1, CACYBP, IGFBP6, PRRT1, FCGR3A, PEBP1, YWHAE, ALDOC, MMP28, ST6GAL1, DGCR2, TYRO3, LY86, ERBB3, ADGRL1, OTUB1, CCN3, BID, GAL3ST4, DCHS1, ACE, SPINK5, MXRA5, IL18BP, GLO1, AEBP1, APOD, LRRC17, ABHD14A-ACY1, SDK2, MAG, FAM20C, APOH, CBR1, ALDH9A1, CDH2, PGLYRP2, NTM, EMC10, PCDH10, AOC3, PBXIP1, F7, LRP8, COL12A1, VTN, PTPRZ1, CRISPLD1, PLXNC1, PDYN, EPHA10, WARS1, STX1B, NBL1, CA4, TCN2, CFHR3, PLXNB3, GLUD1, OMG, JCHAIN, CD58, LMAN1, PCDHGA9, PCBP1, TNFRSF14, LINGO2, ERLEC1, SEMA6A, HEPH, FHL1, MATN3, FBN2, NPY, WSCD1, NT5C, COL26A1, NELL2, GPLD1, LCN2, FREM2, S100A1, F10, CD48, PDGFRB, CBLN4, UBE2L3, AKR1B1, ERO1A, HEXB, AGT, CDH22, FAM234B, MCAM, POFUT4, A2M, GJA1, ADAM28, CSRP1, NICOL1, RARRES2, COX17, CLN5, TAFA4, ICOSLG, WFIKKN2, GLOD4, SYT2, SERPINF2, SRPX2, SLIT3, LINGO3, FCGR3B, SLC3A2, PIANP, NFASC, CTSF, NECTIN2, ZP2, FLNC, ITIH1, PRELP, UBQLN1, CX3CL1, OGFOD3, LTF, LTBP2, JAG2, NAGA, QPCTL, GUCA2A, PGK1, SGCE, IL6R, CALB1, ACTN1, TLL1, SST, GLG1, DNAJC3, DNASE1L1, NENF, CDH11, PTPRS, DEFB127, RTN4R, PTGR1, ITIH4, FAT2, GSN, PDGFA, LRG1, C8G, RNPEP, PVR, WSCD2, GOT2, DPP7, SLITRK4, CHGA, FABP5, CPB2, LGALS7, LFNG, FAM174A, VIT, EVI2A, TAGLN3, GUCA2B, TPST1, MSTN, RAD23A, TNFSF8, SCAMP1, PON1, THY1, AJAP1, HACD3, CASP14, TNFSF13B, P3H1, TGFBR1, HSPA13, UCHL1, LNPEP, BSCL2, FAM177A1, B3GAT3, LY75, HAMP, BLMH, ADAM17, UQCC4, CNTNAP3, CFHR5, HBD, LRRC4B, COLEC11, KLK10, TMEM130, MAP1LC3A, SCN2A, LDHAL6B, MARCO, SNAP91, IGF2, CKB, CRABP2, DLST, CA11, PCOLCE, APLP2, TUBB6, KRT3, ACO1, DNAJB2, CALB2, PLOD1, LTBP3, PCDHGC3, PRDX5, C1orf159, TOMM22, H6PD, ADGRA3, SEMA3E, LYVE1, TUBA1A, SEMA3A, SPRN, SUSD5, OGN, PCDH20, SERPINB6, CANT1, PCDHB16, NTRK3, GPIHBP1, GGT5, VCAN, PCYOX1, SSC5D, BLVRB, C1QL3, PRNP, FSTL4, SLC9A1, CA3, TNFRSF6B, EFEMP2, MEGF8, CRISP3, GALNT11, DYNLL2, ENOPH1, GM2A, APLP1, GALNT2, MGAT5, SERPINF1, THBS1, SELENOM, SEMA7A, PAM, TMEFF2, MYDGF, ARL3, CCN2, COL3A1, CRELD1, SFRP4, SNAP25, ADISSP, LYNX1, CCDC80, DCC, PHB2, NPTX1, ST6GALNAC5, CHST10, SERPINA7, BCHE, GNG12, QSOX1, FSTL5, TRHDE, CD248, PLA2R1, SLITRK3, NRG3, ATP1A2, SCN3B, CPQ, MCFD2, SIRPA, CHAD, PCDHGA12, MESD, METAP2, CDH6, CPAMD8, CDON, ACYP2, GBA1, SEMA6C, SERPINE2, SCUBE1, ATOX1, GDF10, PGD, TUBA1B, HLA-DRA, CHRDL1, GANAB, IGSF10, CXCL12, BRINP1, LRP1, IGFBP4, ITM2A, DBI, CHIT1, DNASE2, MASP2, COL8A1, C1S, APOC2, GALNT17, PFN1, COL4A1, WNT4, XYLT2, PNLIP, SEMA3G, CNTN1, CBLN3, DNAH5, PLEC, SPP2, COL5A3, KCNE5, NRGN, GDF11
Column: 12014_2024_9507_MOESM2_ESM.xlsx-Batch2-Gene_Symbol

Paper: PMC11437921 (part 2 of 14)
